Source: Rummagene, which extracts columns of genes from supplementary tables. Genes are given as human symbols even where the study used another organism, and not in the table's order.

Genes (16): ALOX5 ATF4 ATF6 BECN1 DDIT3 EIF2AK3 ERN1 GPR17 GUSB HSPA5 IPO8 MAP1LC3B PPP1R15A SDHA SQSTM1 XBP1
Column: 41598_2020_Article_74755.nxml--Unnamed_0
Caption: Polarized ARPE-**1**  Primer sequences for qPCRGUSBMAP1LC3BSQSTM1BECN1mTORATF4ATF6DDIT3EIF2AK3ERN1HSPA5PPP1R15AXBP1XBP1uXBP1sALOX5CysLTR1CysLTR2GPR17SDHAIPO8

Paper: PMC7573618
